Paper: PMC10965464
Gene lists read by software from the paper's tables and supplementary files (Rummagene). Names were converted to human gene symbols, whatever the organism studied; row order is not kept.

Column: mmc1.xlsx-Table_S1_DR_genes-Positive-related
Genes (219): WWP1 LPIN1 FAM107A PRKAA1 H4C3 ETFB HSD17B2 NFE2L3 HK2 H4C2 SC5D SULT1C2 NAT8 NFE2L1 HSF2 RHBDD2 FAM120B DPP10 RAB5B ELOVL4 COBLL1 ABCG5 SLC25A25 PRDX4 FOXD3 HDAC1 TSC22D3 TP53I13 ABLIM3 MTOR FOXA2 SALL1 CRYAB CCN2 ITCH H4C12 SLC13A1 RAB10 H4C13 ERN2 DUSP1 KCNA1 PPAT SMOC1 CPT1A CD163 FOXE1 MDH2 HERPUD1 GPR146 ULK1 GCLC CHMP6 EP300 ADCY1 KCNA10 SUN2 TSC2 FKBP5 VPS8 ACOT12 ACOT4 IRS2 PLIN5 ALDH1A1 RRAGB PLA2G12A KCNA7 ADH5 SLC13A2 MAP3K6 HHAT COQ7 CRY1 HACL1 IRS1 DECR2 H4C6 GPD2 RHEBL1 PLIN4 ATG7 MAT1A FMO3 PIK3CG CRYM NFE2L2 ULK2 DECR1 UBE2L3 ENPEP GATA3 H4C11 SRXN1 RAB5A FOXD2 PIM3 H4C14 DBP RRAGA RHOBTB1 GATA2 FOXA1 H4C8 INSRR HCAR2 ANGPTL4 COX5B FAP EIF4EBP1 PRDX2 GYS2 BNIP3 H4C4 KLF9 CREBBP PRKAA2 NDUFB5 SIRT2 NR1I3 IFRD1 FZD1 MGP ADH1C INMT CYP2J2 EPB41 KCNA2 SPHK2 IGFBP2 CCKAR TNS2 ST3GAL5 FOXC1 TOB1 KCNA5 ZBTB16 PLCXD3 DPP4 PIK3C3 PPP4R3B BECN1 KLF15 MAST2 USP2 CBR1 EIF4EBP2 NTF3 ARRDC2 KCNA4 RPL31 MAT2A CBS CRYAA FOXC2 HKDC1 RHEB RDH16 WEE1 IGF1R SP5 SLC37A4 SP4 MAST4 MCRIP2 PPP4R3A RAB7A UCP2 PRDX1 NFKBIA RAB5C TXN TXNDC8 CYP2E1 HSPB6 KCNA6 SIRT3 FOXD4L1 PIK3CD AQP6 POR NFE2 CCKBR H4C9 EHHADH RBP7 PER1 METTL21C ELOVL1 H4C5 DLAT ZNF354A SLC13A5 WWP2 PIK3CA CYP7A1 SDS MAST3 PIK3CB INSR MAST1 FAAH CYC1 SP2 H4C15 HADHA SLC25A42 SLC13A3 FOXI2 PPARA RGS16 TMEM218 H4C16 SIRT1 KLF10 KCNA3 PER2 IRS4 HDAC2

Column: mmc1.xlsx-Table_S1_DR_genes-Negative-related
Genes (56): SC5D G0S2 HSD3B1 INSIG1 SCLY PDIA3 NR1D1 R3HDM2 SLC10A2 DNASE1L2 ZFP64 LY6E SERPINH1 COL15A1 ACTG1 GTF2IRD1 DDI2 SLC6A6 CDC42EP2 TMEM132D GCK STAC3 FABP5 TTLL12 TNFSF10 HSPB7 EXTL1 ALAS2 G6PD CA3 INHBE CLDN1 PSMB8 COL3A1 BMAL1 MMP15 GHR PHLDA1 SREBF1 LITAF HSPA5 NTN3 KNL1 CYP2F1 SCRT1 HIPK2 C9 DHCR7 IFIH1 CSTPP1 AQP8 DPP9 ACLY PTPRJ PHF19 IRF7
